Paper: PMC5928214 (part 1 of 2)
Source: Rummagene, which extracts columns of genes from supplementary tables. Genes are given as human symbols even where the study used another organism, and not in the table's order.

Column: 41467_2018_4122_MOESM3_ESM.xlsx-a_Summary-Unnamed_0; 41467_2018_4122_MOESM3_ESM.xlsx-d_Network_Annotations-Gene_ID
Caption: NTD, Supplementary Fig. 8b and Homo sapiens CEP85 cc4 (human) at a resolution of 2.**1**  Supplementary Data 1
Genes (155): IFT74, AHCY, HAUS5, TUBGCP2, SMG7, SKA1, RGPD6, AGO2, ENTR1, EIF4E2, CEP350, KIF7, OFD1, PALLD, CEP43, NCKAP1, CEP170, PLK4, GPATCH1, CEP152, KANK2, ZYX, IFT81, CCP110, CAPZB, TXLNA, TPGS1, AURKA, DVL3, CNOT2, CSNK1A1, CEP55, DBT, TANK, CPAP, GIGYF1, CEP97, KIAA1671, ATXN2, CNOT11, CPEB4, TRIM37, HAUS2, PTGES3, ANKHD1-EIF4EBP3, CIP2A, HELZ, CEP85, RGPD3, NEDD1, GSPT1, SASS6, UCHL1, TTC28, TXLNG, TTK, HAUS7, GPX1, SRSF2, CAP1, TJP1, TP53BP2, MAP4K4, LIMD1, CDC37, YTHDF2, YTHDF1, AP2M1, CEP72, CEP192, PRRC2A, KIF14, LRRC49, LUC7L2, TARBP1, TNRC6A, DNM1L, WDR83, RALGAPA1, BAG2, HOOK3, RPGRIP1L, HAUS8, MED4, CSPP1, PIBF1, PCM1, RASSF8, CCDC138, MAGED1, CC2D1A, TBK1, RGPD1, HAUS1, NME7, CNOT3, WRAP73, SIPA1L3, CEP128, NCKAP5L, UBAP2, RC3H2, CNOT1, TNRC6B, KIAA0753, TUBAL3, CCDC14, VBP1, DVL2, HAUS6, ECH1, ALMS1, CAPRIN1, PRRC2C, CNOT9, SMG5, ADSL, ZNF598, RC3H1, MPHOSPH9, EXOC4, LUZP1, AGO1, SEC23A, HAUS3, BAG3, GIGYF2, DSP, WASHC2C, CNOT7, TRIP6, BTF3, HAUS4, CCDC22, PUM1, CDC16, STUB1, YTHDF3, SEC24C, XRN1, CEP63, TBC1D31, VCPIP1, EIF4ENIF1, TBC1D15, CNOT10, EBP, IRF5, SSX2IP, TP53, STIL, TNRC6C, ERC1, DCAF7, FBXW11

Column: 41467_2018_4122_MOESM3_ESM.xlsx-b_Raw1-Unnamed_2
Caption: NTD, Supplementary Fig. 8b and Homo sapiens CEP85 cc4 (human) at a resolution of 2.**1**  Supplementary Data 1
Genes (1823): RPL31, PFN1, PIH1D1, RAE1, PRRC2B, CHMP5, KRT31, HTT, WBP11, RPP38, TRIP13, PCM1, CLIC1, RGPD3, SET, JUP, CFL2, CDK16, AP3B1, XPOT, PLXNB2, ASNS, PGRMC2, NPM3, TCERG1, FCRL1, RPN2, RPL18A, PSIP1, DNMBP, MYBBP1A, HK1, LRBA, U2AF1, IGF2BP1, STAT1, AHSA1, TUBB6, TCHP, PARK7, CACTIN, HNRNPM, EEF2K, CDC37, DPM1, DARS1, GTF2F2, YARS1, HAUS6, MT-CO2, ANXA6, GTPBP1, TPD52L2, LIMCH1, PIWIL2, DCP1B, GEMIN5, ZNF281, SRSF1, KRT8, HBS1L, LUC7L3, RPS3, CTBP2, VDAC1, RPL11, VPS45, ADRM1, ZNF687, XPO1, BRAP, KPNA1, ABCD3, C11orf58, NCK2, EXOSC6, ZHX3, PRDX5, CRKL, RPL4, NSRP1, ANP32E, PLD3, EEF1G, MAVS, TNRC6B, FBL, EXOC4, NUP133, RAB10, COX7A2, AP3S1, NOL9, COPA, ZC3H4, RBBP6, RPL7A, SYNJ1, DPYSL5, H1-3, ST13, ARF4, LYPLA2, CCT3, SKA1, RPL23A, MAP1B, EPRS1, RTN4, SMG5, YJU2, GTF3C1, KRT18, TUBGCP3, GTF3C4, HEATR1, NDUFA5, ANKS1A, SLC25A5, TOP2B, EIF2A, LUZP1, TUBGCP2, CHD4, KNTC1, ATP5F1B, WASHC1, RPL36, PPP1CC, CDC73, CCDC124, ZNF318, CAD, U2SURP, HYOU1, PCCB, RPS15, NDRG1, BLVRA, RRBP1, SLC25A1, SFPQ, TSC1, STAM, NUP205, CCDC18, BAG2, MCM6, KRT75, PUS7, SSR4, CORO1C, PTPN11, RBM33, PCMT1, PRPF19, BUB1B, SEC23B, PABPC1, NHLRC2, CAST, H2AC4, MRTO4, TUBA4A, KRT1, SLK, RPL13, EZR, VPS72, CTPS1, TMEM97, SF3A3, HSPA1L, CDK7, CHAMP1, TAGLN2, DHRS2, KRT9, SRSF6, PSMD4, PSMC5, SVIL, IMPDH2, OGA, RCL1, PFAS, TLR5, AGO2, FAM114A2, TOX4, PYGB, SNRPD2, STRAP, MLH1, ABCF2, CNOT12, PTBP1, SRSF4, DLG5, GATAD2B, HNRNPA0, HSPE1, SSB, BLM, LCP1, SPAG5, PFKM, RPRD1B, CAPZB, SRRM2, DIDO1, WASHC2A, CIP2A, EFHD1, ATP1A1, YTHDC2, RRP12, EEF1B2, SH3GL2, SNW1, MAGEA1, PAPOLA, YTHDF1, UQCRC1, DDX41, ELP4, CEP135, RPL34, TMEM33, SYNPO, CLINT1, PDS5A, KRT19, PPAN-P2RY11, RAB7A, PSPC1, SMARCD2, LEMD3, RPL7L1, H2AC8, VIM, YWHAZ, DHX29, RPL28, CANX, TUBB3, MYO1B, AAR2, CAPZA2, BCAS2, SNRNP200, TAB1, FERMT2, AKAP1, PCK2, CSNK1A1, TBK1, LSP1, GCFC2, PRDX6, POTEE, PABPN1, DEK, WDR62, EIF3CL, PPP4R2, ACTA1, KIAA0753, KLC1, MNAT1, SMARCB1, YWHAB, ATG2B, NEDD1, PDLIM3, ALDH1B1, RPL27A, RPS19, MCTS1, RBM15, NUMA1, SEC61B, ABR, DDX3X, YWHAH, PAF1, SAFB2, SH3D19, MTDH, CBX3, NELFCD, EWSR1, YBX1, SRP9, GNAS, RCC1, CNOT1, EIF3L, BRD2, ACTN4, PPIL4, PRKAB1, RBM3, PCCA, MSH2, MTHFD2, CC2D1A, ARPIN-AP3S2, EPS15L1, NUP214, HP1BP3, UTP3, STUB1, LRRC49, NOL6, KIF4A, EGLN2, CHD1, PDHB, RAN, AK2, USP14, PDLIM1, ATP5F1C, DNM2, AATF, HDGF, HNRNPC, CCT4, RABL6, MLLT1, DDX39A, RPL13A, POLDIP3, EPHA2, MPHOSPH9, SLC16A1, PPIL3, UBE2N, MTA2, EEF1D, TAF15, MCM5, HSPH1, WASHC4, VDAC2, MTHFD1L, INA, NLRP2, SPATA2, ZMYM4, EIF4G3, ZYX, MAP2K1, SRP19, NCBP1, EIF4E2, ANKHD1-EIF4EBP3, AHNAK, ATP2A1, H2AC1, DRG1, STIP1, SLC3A2, ILF3, TPM4, ACTR1A, RPL18, ACTN1, KIF23, CPAP, ABCF1, HSD17B10, EMD, PRIM2, BAIAP2L1, RASAL3, LENG8, CDK11A, RGPD1, FBXO4, ZC3H11A, GNB4, LARS1, ARHGEF11, CTNND1, PABPC1L, RPLP2, RPS17, KIF7, FUS, ACTG1, AIMP2, RFC4, PDCD5, MCM4, DSP, VRK1, GNL2, NAP1L1, ATP5PD, AP2A1, ERC1, CAPZA1, TNRC6A, GTF2F1, ATP5PB, NUP62, RAB8A, LPXN, RTCB, UBA3, MYO9A, PRDX1, ANP32B, SERPINH1, NFIA, PLS3, PRPS1, NEB, KIAA1143, APEX1, YWHAQ, ISYNA1, ATP5MF-PTCD1, IRF5, PDIA6, HSPB1, PRPF4, SF3B3, DCAF7, IARS1, SKP1, CLNS1A, HGS, PFDN2, PPP6R3, DBNL, GNAI2, WDR77, WRNIP1, CSK, CCT2, CKAP4, SLU7, NOP16, FRYL, WDR3, PYM1, SRPRB, RTL9, STMN1, TUBA1C, POLD1, H1-0, PFN2, RBBP7, RPS5, SSX2IP, CNOT2, TUBA1B, EEF1A2, PRPF40A, MFAP1, ARID1A, MRTFA, PLEKHG1, ARHGEF7, EIF4G2, TUBA1A, AASDHPPT, ANXA5, ZW10, SULT1C4, ECH1, MBD3, UTP20, SIN3A, AP2M1, SPTBN1, HSP90B1, CDC23, EHMT1, ABI1, ACOT1, NEMP1, HCLS1, ATAD3A, MCCC2, HINT1, RPL10A, PGAM1, ERCC6L, RIF1, HMGB1, TUBB, THOC2, KRT6C, TBPL1, RAB6A, HSPA9, RPS23, H2AZ1, GRB2, ACTL8, MTHFD1, PPP2R2A, RUVBL1, DCTPP1, RAB5A, PAICS, KRT13, RADX, KIF14, CEP170, RBM10, XAB2, STEEP1, CSDE1, SF3B6, SRFBP1, SNX4, OAT, MBD2, SYNE2, GTF3C5, RFX1, EFCC1, EEF2, SMARCA5, HAUS3, PPWD1, XRCC5, SEC63, HNRNPU, AHCTF1, LIMD1, PLK4, CWF19L1, IPO7, VPS35, EEF1A1, N4BP2, ARCN1, CHERP, CWC15, CHORDC1, SNRPB2, CBR1, RAB14, SF3B1, NCAPG, CORO1A, USP9X, MYO1C, PMPCB, LBR, ARFIP1, CBL, NEFL, IRS4, TPGS1, XPO5, GIGYF1, SIN3B, TUT4, PSMC1, SIPA1L3, RPS11, PHB1, SEC61A1, TPR, HSPD1, NME1, WDR83, CNOT9, RPL19, ATP5MK, TLN1, NUP98, BUD31, LOC100507703, DNAJC11, WAC, FAM91A1, PASK, ZC3H15, TRMT1L, CAPN2, ATP5PO, TP53BP2, SNRNP70, LSM14A, ACOT7, MED1, AAK1, DDX18, ISOC1, SPART, SRSF3, NOP53, DPYSL2, HNRNPAB, ADSL, G3BP1, KARS1, RBM27, TRIM4, KPNA3, YKT6, MCU, SMG7, EPB41, NES, SCML2, RPS12, AKAP12, EIF3D, DVL2, CACYBP, TAF7, RPL30, CDC42, TMPO, PPP1CB, ARID1B, ALDH18A1, TTLL12, CRNKL1, ATP5F1A, UQCRC2, HAUS1, PPA1, LRRC59, EPB41L2, HSPA4L, UBE2O, POLR2H, EIF3G, CORO7, RPS18, CEP63, PARN, FTSJ3, GTF2A2, EDC3, RPS27A, EMG1, ARHGEF2, BOLA2, COPG2, EIF2S1, NOC3L, VCP, ZNF148, TXNL1, ANXA2, MTA3, PDIA3, TBCE, H4C14, TSFM, GOLGA4, AIMP1, NUMBL, TRA2B, NEBL, RPSA, SNRPN, TRAP1, ARF6, RPS6, PFKL, MAPK9, RC3H1, DDX49, PHF6, BUB3, PSMD3, NSUN2, ACTL6A, ACACB, RTRAF, RPL8, PPP1R10, NSFL1C, TRAK2, POLR2A, DNAJC8, HNRNPH1, ZFR, DOCK4, PKD2, CCAR1, RAF1, KPNA2, PRMT5, EIF4A1, SLC25A6, RSL1D1, HSP90AA1, CPSF4, NMT2, H2AC11, MAP7D3, DDB1, SEC22B, ANXA7, DHX16, CMTR1, RPP30, PPIL2, TMOD3, MYH14, RP9, TTK, NAP1L4, SMC1A, UNC45A, ZNF207, CDK9, CDV3, KIDINS220, SART1, DNAJA3, MAT2A, RPL35A, VCPIP1, RRP1B, GLUD1, SF3B4, CCNK, SDE2, EPPK1, FXR2, EIF5A, DDX39B, NOPCHAP1, NONO, MYH10, BTRC, UBA1, GAPDH, TXLNA, KIAA1328, MRTFB, CCT8, AP3D1, RAB2A, PPP4C, MTMR9, RBM39, EDF1, RPLP0, RACK1, RPS8, PFDN4, MSH6, PAK2, LMF2, GATAD2A, CFDP1, CSTF2T, HEXIM1, POLA1, GTF2A1, CLTC, E2F7, HNRNPK, CBX2, PPP2R5D, KPNA6, GMPS, CARD10, PABPC3, POGZ, ALB, ANP32A, RAD21, ACTB, STIL, CNOT7, RFC1, GAPDHS, IGBP1, H1-4, SSRP1, HAUS4, EIF2S2, NIN, LGALS1, PRDX3, C1orf198, KRT17, PFDN1, NPM1, PRDX4, RASSF5, G3BP2, JMJD1C, RAB3B, CEP152, HAUS8, EIF4E, CIC, EIF4A3, CLMN, ADNP, TEX10, UTP4, HMCN2, STT3A, PEA15, RBM6, CAMK2D, EBNA1BP2, USP10, ZRANB2, PSMC6, GPATCH8, COPB1, TBCB, XPO7, ATP6V1A, AHCY, DLD, RPL17, APC, INCENP, MCM7, XIAP, NOLC1, EIF5, HSPA8, CRYBG3, RHEB, DDX55, TP53BP1, KHSRP, L3MBTL3, LZTS2, MYO1D, ANK3, BRIX1, PSMD2, PAXBP1, TACC3, CPSF7, GABPA, SAE1, DDX4, KNL1, WDR82, NEK9, TOP2A, FHL1, CHD8, RPS28, ELOA, CS, POLA2, RPS16, RPA1, GAPVD1, CYLD, PSMG1, GSPT1, KEAP1, SETD5, KRT14, AFDN, DUT, EIF3M, SNRPE, FEN1, DDX1, CALD1, EFTUD2, DDX21, DDX5, PHAX, CEP350, SPTAN1, RPL24, FLNA, LIMA1, UPF1, NOP58, DPYSL3, OIP5, PUF60, CRACDL, SEC16A, STAT3, CRMP1, ATP2A2, POP1, RPL14, ZNF638, GPRIN1, NAA10, CAMSAP1, LMNB2, SURF4, SKA3, TACC2, PPP6R2, CDC27, CBX1, ACTBL2, PES1, NR2C1, PTPN13, CHMP2B, PSMD8, ZMYND8, RRS1, DDX52, AGFG1, COIL, GRIN2A, ADD1, SRP14, LRTM3, HNRNPR, UTRN, CCAR2, BMS1, ELP5, PRRC2A, TUBB8, HNRNPA1, USP7, DLST, RPL26, SDCBP, NUP155, TK1, OCRL, RPGRIP1L, CEP170B, SHC1, MTMR6, HCFC1, ATRX, SART3, EDC4, MKRN2, GOLGA5, NUDT21, UBE2L3, TMEM165, HSPA4, RFX5, NIFK, YWHAE, ANKRD17, TJP1, RBM7, RPL23, PFDN6, GTF2E2, ENO1, SNRPD1, USP48, ZBTB33, TPM1, CPSF6, SLC1A5, SRM, RANGAP1, ACIN1, TAGLN3, BCLAF1, ZC3H14, ASCC3, RPAP3, GRM5, CYFIP1, RPL5, WIPI2, PSMD7, ZCCHC8, DEPDC1B, GLMN, CHD5, H2AC19, HACD3, USP5, SF3B2, EML4, RPL12, PDCD6IP, RPL21, SF1, HNRNPDL, MYL6, YLPM1, KIF1A, LRWD1, GART, FKBP15, ARHGDIA, EIF3E, SCIN, MUC20, FLNC, ARPC2, VARS1, CCDC85C, EEF1E1, LDHB, HAUS5, TRIM9, RAB1A, TBC1D15, DKC1, EGLN1, UCKL1, SH3GL1, RPL3, HADHA, PNN, FBXW11, CTTN, HDAC1, DBN1, DAZAP1, KRT84, CDC16, S100A11, TMOD2, HAT1, KRT15, PEX19, HRNR, GIGYF2, NME1-NME2, MIB1, ELP6, MARCKS, FKBP4, PHGDH, SULT1A1, NASP, PEX16, EPB41L3, UBA2, UIMC1, ZBTB9, MYH11, UBFD1, PSMC2, DIABLO, RPL10, S100A10, RNPS1, RC3H2, FRG1, WWOX, LRRFIP1, FASN, PKM, SEC13, EIF4H, NACC1, MYSM1, DNMT1, MACF1, PRPF8, CPVL, NUDT5, UBA52, RAB21, NUFIP2, PIP4K2A, NOD1, RRP9, ACSL3, KRT4, CDK1, NUP160, RGPD6, RAB3GAP2, PPP2R2B, SHTN1, SEPTIN9, ANKRD26, SRSF7, CAVIN1, CPNE1, DBT, DLG1, NAMPT, STK4, XRN1, DNAJA2, FAM50A, ANAPC4, ADAR, IFI16, RPS25, EIF5B, NRBF2, UBAP2L, YTHDF3, ALDH1A2, FXR1, GPALPP1, NDUFA9, CCDC77, IK, ZC3HAV1, ITSN2, TPM3, CORO1B, PDCD6, ENTR1, SMAP1, MED4, NRIP1, TNPO1, CPSF3, AARS1, GTPBP4, ERLIN2, CEP192, HNRNPUL1, ERBIN, TASOR, KIAA1671, PCBP1, CPNE8, SUMO1, H2BC3, NCAPH, FSCN1, RPL38, CYB5R3, HERC1, RAB5C, SCAF4, PAK4, AHCYL2, PIBF1, SUPT5H, SMC4, SERBP1, RSRC2, WDR5, ZBTB35, MB21D2, ENAH, NME2, CSTPP1, RACGAP1, TJP2, PABPC4, SUGP1, PPME1, MATR3, VAPB, PSMD11, ABCE1, MAPRE2, NUP93, ECD, ETF1, WDR36, IGF2BP2, TP53, MKI67, CYFIP2, TBL3, RANBP3, COPG1, BTF3, MTMR1, ATXN10, CPOX, DDX3Y, LDHA, SMARCC2, NOSIP, NCLN, PNO1, KDM3B, CCDC14, KDM1A, MYH9, SRP68, RDX, ARHGAP36, CCP110, RPS3A, KIF2A, LMNA, MLEC, TRIM28, RER1, OTUB1, MAPRE1, CUL4B, RAB18, U2AF2, H2AX, OLA1, WDR44, EIF3F, TLN2, HNRNPD, ZKSCAN4, MEF2D, CCDC25, RPL22, CEP72, KIF5A, CHMP4B, EBP, FLNB, RPRD2, TUBA3D, NUP153, CDC5L, ATXN2, INF2, OSBPL8, ORC2, TIMM44, HLCS, G6PD, TUBB4B, NANP, MOB3B, UBB, KRI1, PRCC, PLEC, EXOSC7, ALYREF, TNS3, CIAPIN1, SEPTIN7, TOMM40, UFC1, NACA, CAP1, MDC1, AP3M1, NCKAP1, KRT6B, CSNK1A1L, PC, RBMXL1, MARK3, CNOT10, NME7, PPP1CA, DNAJC13, SHMT2, LRPPRC, GLRX3, KLC2, SNX2, FDPS, MCCC1, STARD9, UBAP2, UCHL1, SKA2, NAA15, SNRPA, CAND1, YBX3, TTC28, LPP, RPL29, RPL37A, TUFM, PRUNE1, HDLBP, SLC25A3, DDX17, SMC3, RPS27, FUBP1, BAZ1A, GANAB, WNK1, RPS26, UBE2I, DIRAS2, TARBP1, H2AC14, PXN, PRDX2, RAD50, CCNT1, DOCK7, SAFB, TUBB2B, WRAP73, NUCLEOLIN, HDAC2, DERL1, SEC23A, ATG3, RBMX, PA2G4, CPSF1, SUPT16H, CALM2, PTGES3, DHX35, NUCKS1, ESYT1, SNX1, THOC1, WASHC5, RPN1, TIMM50, KPNB1, DDX50, EIF4B, HNRNPA2B1, PEX14, RPS7, HNRNPUL2, UTP14A, TECR, GTF2E1, JPT1, GK, PTPN1, ACAT1, CKAP2, CAMSAP3, HSPA2, RNF20, SYNCRIP, DARS2, ACTR2, WDR70, GTF2I, KRT7, DVL3, PSMC4, TCOF1, RAB11B, ARHGAP21, RPS9, MYL12B, SYNRG, H2AC21, RCSD1, BPTF, SF3A1, CLTCL1, RAI14, DVL1, RPL35, UBR4, CCDC138, WARS1, ISOC2, GTF2B, NDUFA10, MACROH2A2, MTA1, ACACA, MSN, PSME3IP1, XRCC6, IRAK1, TRIP6, ZNF326, CKAP5, SLC25A13, RBM26, USP15, PALD1, AP2A2, RANBP2, CCT5, NXF1, DHFR, SRSF11, SASS6, NOL11, SMARCA1, ATXN2L, TTLL5, PPP4R3A, CSPP1, CEP85, PICALM, EIF3I, RPS15A, BSG, PRKAG1, ZC3H18, FSD2, PPP1R12A, PGD, ARF5, RPS29, HSD17B12, RPL15, ZNF512B, MACROH2A1, CFL1, MAPT, YBX2, RANBP1, CKB, EIF3A, CDIPT, GPATCH1, CCT7, TFIP11, DDX6, TFCP2, SLC4A1AP, CSE1L, RPL7, PLIN3, PPP2CA, ACTA2, PIP4K2C, PSMD6, SRSF2, SYNJ2, IPO5, FARSB, WDHD1, EIF3B, RPS24, CDKN2A, EMC1, CDCA2, PCNA, ZNF598, DNM1L, GPHN, RPS4X, PRMT7, EIF6, DRG2, CEP250, TERF2, CDK5RAP2, HDGFL2, KRT2, SPAG7, HSP90AB1, RPL32, PCNP, SEC24C, ACP1, CRK, PSME1, RAB1B, PRMT1, WDR45, CCDC50, SPAG9, OGT, HMGN2, AFF4, CCT6A, BLTP3A, DCTN1, NRDC, RBM14, MICALL1, LARP1, SLX9, PPP2R1A, RPS2, ESF1, BAZ2A, TACC1, C1QBP, TSN, MAN2C1, TES, RCC2, ARL8B, HNRNPF, RBBP4, THOC6, SRP72, NUDCD2, SUGT1, DPYSL4, WASHC2C, NOP2, NUP54, C1orf52, BTF3L4, H2AC18, SH3GLB2, PNISR, MSH3, CEP97, IQGAP1, PSME3, PAIP1, RPL6, SMARCA4, PPP2R2D, RRP7A, GJA8, SEPTIN11, TARS1, DHX15, SFXN1, SNRPD3, AP2B1, ASH2L, NOP56, TFRC, NUP188, SRRM1, EPS15, DST, PLK1, RPL9, RARS1, SNTB2, CEBPZ, KRT10, NSDHL, SF3B5, SNRNP40, BRD4, H4C11, RPS10-NUDT3, TCP1, TXN, EFHD2, APBB1, CDK2, TNPO3, ZMAT2, HNRNPH2, TNIP1, DYNC1H1, CSTB, SUB1, AHNAK2, PSMD1, ARFGAP1, TXNDC9, KDELR2, DCTN2, SEPTIN6, NOL8, PGAM5, SBNO1, CNOT3, SMG9, H1-2, SAP30BP, RPS20, TRIM25, TTN, TAB2, GNL3, KIAA1217, YWHAG, SNRPF, N4BP1, PRPF3, DYNLL2, SYAP1, ARL1, PCBP2, DNAJC7, GRWD1, OFD1, NRL, NPLOC4, CCDC61, PFDN5, TOP1, FUBP3, NUP50, RFLNB, ZNF830, TANC1, DSG2, H4C5, KDM3A, LARP1B, UFD1, TPD52, MTREX, KIF11, H1-1, BOP1, VCL, EIF5AL1, TOMM22, BAG3, ADGRV1, NUP88, FAM32A, PYCR2, DLGAP5, TNRC6C, RRM1, MIF, ZMYM2, HSPA6, RBM17, HSPA5, ERH, ANXA1, MCM2, PRPF38A, KRT77, FARSA, MCM3, THUMPD1, GLYR1, HPRT1, NMT1, RAPH1, TIPRL, IFIT5, GFPT1, VBP1, MRE11, CEP162, SLC2A11, BOD1L1, PHF3, MAP4, RALY, PHB2, RUVBL2, ARHGAP29, MYO6, UBE2M, LSG1, SLC25A11, DNAJA1, CNN2, THRAP3, FIP1L1, ALDH3A2, RPL27, ARF1, HELLS, STK38, PPP6R1, RTF1, ILF2, SLC2A1, BAZ1B, TTF2, SON, DDOST, HMGXB4, PGK1, RASSF8, CSNK2A1, KRT16, POLR2E, YTHDF2, NCK1, DDX46, LUC7L2, ADD3, DHX9, CFAP20, TWF1, HNRNPH3, H3C4, EXOSC2, ETFA, CSN2, HSPA1B, SENP6, ANKRD28, EXOSC10, WDR43, TUBA8, CSNK2B, ITSN1, SNRPG, CUEDC2, PCNT, ABRACL, HECA, HAUS7, PYCR1, PDLIM4, CAP2, LARP7, GCN1, NELFE, TUBB4A, HM13, ZFYVE16, PRRC2C, PMFBP1, EIF2S3, SLC7A5, SNRPA1, ATIC, PRKCI, SAMD4B, LSM12, TARDBP, SCYL2, GPX1, CAPNS1, VAPA, VDAC3, SUGP2, PPM1G, CCDC43, PDLIM5, THOC3, PALLD, NPEPPS, TUBAL3, DNAJB1, SNAP29, BRIP1, PARP1, LMNB1, HNRNPL, ABLIM1, GLUD2, KDELR1, PNP, CIZ1, WDR11, DDX10, ROS1, SMARCC1, PPIA, DDX42, PRKDC, UBLCP1, CSTF2, MEN1, ELAVL1, SUMO2, SND1, PDAP1, ACLY, CEP43, ACOT2, RPS27L, MAGEA4, IQCB1, XRN2, TSNAX, EIF4G1, ARPC1A, TRIR, ALMS1, CD2AP, KHDRBS1, RPS13, KIAA1191, EIF2AK2, ZNF185, RPS14, TPX2, UHRF1, COMMD8, SF3A2, ARID3B, NUDC, TLE3, WAPL, PFKP, GSTP1, DPYD, H3C7, VPS26C, SQSTM1, PSMC3, ZNF512, MAP4K4, KRT5, MAGED1, KTN1, CPSF2, RRM2, SCLT1, SFN, NAT10, CUL4A, STK26, RBM25, HAUS2, KANK2, ARFGEF3, DCP1A, REPS1, SLC25A4, SNX9, ZC3H7B, ARFGAP2, TXLNG, H2BC5, PGRMC1, CNN3, PSMD12, SMNDC1, HNRNPA3, IGF2BP3, GPKOW, IKZF3, DYNLL1, SH3KBP1, KIF5B

Column: 41467_2018_4122_MOESM3_ESM.xlsx-c_Raw2-Unnamed_2
Caption: NTD, Supplementary Fig. 8b and Homo sapiens CEP85 cc4 (human) at a resolution of 2.**1**  Supplementary Data 1
Genes (1660): FHL1, CKB, TFCP2, PCK2, LARS1, EIF5B, CKAP2, SRRM1, SF3B3, RPL31, TCHP, TOP1, ASNS, NASP, EIF3A, CHAMP1, VDAC1, ACOT2, MAPRE2, SULT1A1, DNAJC8, GIGYF2, HSP90AB1, MTA1, POGZ, CLIC1, TES, PSMD12, IARS1, SEPTIN9, IFI16, PPP1R10, ACACA, MACROH2A2, ARHGEF11, SLC25A13, PUM1, KDM3A, SF3B4, YBX2, TXLNG, RPL30, HNRNPH2, IMPDH2, ACP1, CEP55, RPL27A, ATP2A2, MAP4, PRDX6, IGF2BP1, MED4, SLC25A10, NHLRC2, RPGRIP1L, PHGDH, FAM91A1, WDR43, RPS28, ZMYND8, FBL, EIF4A1, SPTBN1, CLINT1, HNRNPH3, MLH1, TP53BP1, CDIPT, FRG1, PPP4R2, H2AC19, SLC2A11, DDX3Y, RAB13, TRIP6, NONO, THOC6, RPL32, LGALS1, PGD, VDAC2, NUP133, RALGAPB, KNTC1, RAB1B, AP2A1, TSFM, E2F7, BUD31, GLYR1, MSH2, DVL2, DDX52, HK1, LPXN, TMOD2, RPL18, ACTB, RRP12, RPS7, FIP1L1, LSM14A, UIMC1, SMAP1, DBT, EIF3E, BCL2L2-PABPN1, SF3B2, DHFR, LENG8, ZC3H18, ACTBL2, PFDN5, UBA3, PPP4R3A, DLD, DNAJA1, CRK, NMT1, CCT4, NUCLEOLIN, YBX1, LRWD1, SEC23B, BOP1, NUDT5, AP2B1, CEP162, PPP2R2B, ALDH1B1, ACTL6A, WDR11, BAZ2A, MRTFA, HAUS3, GPALPP1, ARHGDIA, RAB4A, MCM7, EML4, TUBB, SLC3A2, ATXN10, UBA2, PDLIM1, PDLIM5, GYS1, AHSA1, EIF4G2, VAPB, RPL27, ARF4, CAPZA1, CEP170, CCT7, EHMT1, RBM39, RPA1, NOC3L, CDC16, KIF7, PNISR, H1-4, TAF7, APC, USP7, C1orf198, TIPRL, RPS3, KRT9, CEP72, CYFIP2, CCDC124, EEF1A1, CHORDC1, DPYSL4, SF3B5, EWSR1, ADRM1, XRN2, RPS15A, RPS29, RPL12, ADNP, EIF4E2, MTHFD1L, HMGB1, ALB, UBE2M, GTF2A1, CSNK2A1, NCAPG, DLG1, UTP3, RPS25, EIF4ENIF1, RPLP2, YBX3, PSPC1, HPRT1, PES1, CKAP4, PSME3IP1, MYO1D, FEN1, MBD2, RGPD3, SF3B1, PUS7, CKAP5, WDR44, CNOT10, CNOT12, ESF1, FAM193B, RASSF5, PRKAG1, AIMP2, NOTCH2, RPL22, MTA2, ARID3B, SEC61A1, ITSN1, MOB3B, ARVCF, SNX4, POLDIP3, UTRN, RPL6, SLC25A4, NOP53, DDOST, CFL2, ACTR2, CAD, H4C5, SURF4, JMJD1C, NCK1, MAP2K1, SAE1, NOL9, EIF4G3, RPS19, BAG2, ZHX3, CTBP2, NCBP1, CDCA2, MATR3, EEF1G, WNK1, RPL29, SYNE2, SIPA1L1, CNOT9, FTSJ3, LDHB, TPR, SUMO1, EIF2S3, DNMT1, ENTR1, GPATCH1, CDK1, NELFCD, RANBP2, ATP6V1A, H1-10, GNL3, CSTF2, TPD52, CFL1, XAB2, SDE2, SNRPN, KIAA1143, PDCD5, NUDT21, PFKM, PPIL3, ANKRD26, BUB1B, EIF4A3, MYL12B, TNRC6C, KPNB1, RPSA, YKT6, MIF, HAUS7, RCL1, XRN1, CEP44, EEF2K, KRI1, BRIP1, SUGP2, ACOT7, EIF5, ADGRV1, PRUNE1, H3-5, ERBIN, KPNA2, OTUB1, STAT3, TMEM33, S100A10, SRSF11, CAPZB, ZC3H11A, CCT6A, EDC4, SMC3, BLM, SEC13, STEEP1, GPATCH8, CUEDC2, RUVBL1, GTF2F2, SRM, POLA2, CACTIN, ALDH3A2, PYM1, LARP1B, CIC, DYNC1H1, SNW1, HNRNPH1, CDK9, HACD3, HBS1L, ZNF148, RPS14, U2SURP, ANXA5, FUBP1, SMG7, OGA, VCP, PSMC4, RPL15, HAT1, PHB1, CWC15, VBP1, FARSB, INCENP, CD2AP, HSD17B10, ABRACL, TAF15, PHF6, LMF2, WAC, ATP1A1, THOC2, TARS1, RAE1, YARS1, PSIP1, PKM, YTHDC2, KRT10, LYAR, PDCD6IP, ASH2L, PPM1G, ZNF185, LMNA, SMNDC1, ANKHD1-EIF4EBP3, RFX1, HELLS, CORO1A, ZNF830, SRPRB, CEP63, EMC1, S100A11, HNRNPC, INF2, LMNB2, PTPN13, KIAA1671, PSMD4, CDK16, GPRIN1, PAXBP1, PPAN-P2RY11, WASHC4, RFLNB, SND1, RAB5C, SMARCA1, NAP1L4, DLST, PABPC1, OLA1, AFF4, HNRNPK, CHD5, PAIP1, RBM26, GTF3C4, NOD1, BLVRA, MTMR1, RSL1D1, HNRNPUL1, LRRFIP1, SH3GL1, CCDC18, RBMX, DARS1, NAMPT, ST13, RPS9, RTN4, RRS1, ZFR, PHAX, NAV3, ZBTB9, BRAP, L3MBTL3, ILF2, ZNF638, PSMD3, PSMC5, SLK, H1-3, CANX, GART, GEMIN5, CAST, RPN1, TBC1D15, RRP9, TBCB, EDC3, SET, CWF19L1, KIAA0753, ACIN1, ABCF1, LSP1, ATP5MF-PTCD1, YLPM1, PABPC4, RAB7A, TBC1D31, EFHD1, FARSA, AAR2, EPHA2, RUVBL2, EXOC4, H1-2, FAM114A2, RPS20, RAN, CACNA1B, PSMD6, PRDX2, CDK2, GTF3C5, PRPF3, PRPF4, DNAJC13, TTK, CEP43, HNRNPA2B1, ARL8A, GJA8, GPKOW, PUF60, RPL38, ARL1, AGFG1, XIAP, FLNB, POC5, CLMN, PRDX1, UBAP2L, CAVIN1, FASN, TCERG1, RBM27, DDX39B, GTF2E1, MYL6, ERC1, SLC25A1, SQSTM1, WASHC2A, C1orf52, SNRPD1, IGF2BP3, GTPBP4, SNRPA1, PRPF40A, PHB2, SCML2, CCDC14, WDCP, POLA1, ENO1, RPRD1B, PRCC, TOX4, HRNR, ALMS1, CSDE1, TNIP1, DDX10, YEATS2, PPP2R1A, PSMC3, UBA1, EPRS1, MAGEA4, NPEPPS, LRBA, SRSF7, MTDH, PARK7, TOMM40, ISYNA1, PRMT1, KANK2, NUP50, PXN, NFIA, SDCBP, HNRNPR, KRT84, CPSF2, PPP6R3, CBX1, CSTF2T, RIF1, PMPCB, HSP90B1, TTC28, ERH, RPL23, FKBP4, DDX1, TPM1, HSPA9, NUMBL, SRSF3, NUP98, CHMP5, PDS5A, NOL8, CIAPIN1, KHSRP, CBX3, RBM25, LMNB1, RTCB, RPS24, EFHD2, SRP14, SNRPA, PPP6C, SRP68, NANP, CSN2, ORC2, RTRAF, GTF3C1, RRM1, CAMSAP1, WARS1, ANP32B, KDM3B, ZC3H7B, CPSF6, RAD21, HEXIM1, TJP1, NUMA1, WWOX, CEP350, NME1, LIMD1, RPL5, RPL11, CTPS1, EIF3I, DDX46, HSPA8, UCHL1, BRD2, PAPOLA, HERC1, ANKRD17, SETBP1, ZNF512B, CAPRIN1, CRKL, USP9X, NOL11, CCDC43, TACC1, PEX19, YWHAB, GTF2F1, ZNF207, CDC37, ANP32E, ALYREF, CSNK1A1L, RAB2A, CNN2, PAK4, CYLD, YWHAE, UBE2A, SNRNP200, HNRNPDL, U2AF1, PHF3, TRIR, SMC1A, DYM, MAGED1, NES, DDX39A, RPL35, CCDC85C, CPEB4, HMGN2, PCM1, VIM, AGO1, TUBB2B, RFC4, SRSF6, USP15, HNRNPM, EXOSC6, MYH9, EDF1, SERBP1, RPS13, WRNIP1, DDX3X, CSTB, NAP1L1, KRT14, VPS35, RAPH1, TNS3, TFRC, EFCC1, NEMP1, PPP4C, CSNK2B, RPL3, UFD1, H4C11, NME2, AURKA, FAT3, KRT8, HSPH1, SMARCA5, SRPK1, CCDC77, SIN3B, GNAI2, USP10, H2AC1, RPL37A, RPL4, WRAP73, ZNF598, DNM1L, GNL2, EIF4H, CUL4B, TFIP11, UQCRC2, MRE11, PEX14, SHROOM3, RPS23, HSPA1L, GRWD1, KIAA1191, RBBP6, CS, MTHFD1, KARS1, SFPQ, RPS2, KIF23, YWHAH, RACGAP1, OIP5, CEP250, MRTFB, NRIP1, CDV3, TXN, NXF1, CMTR1, RPL10A, CNOT6, SMARCD2, DNAJA2, FBXO4, ABCE1, MYH14, HNRNPA3, CHMP4B, RPL24, FAM193A, PPA1, SON, PFKL, EIF4G1, EPB41L2, FLNC, PSMD1, MCCC1, HNRNPA0, RPL13, KRT1, YTHDF1, ZC3H14, AHNAK2, AGO3, ELP6, CCDC25, SF3B6, MSN, SEC22B, RALY, VCPIP1, SEC16A, ANKS1A, PSMD8, TRIM37, DDX49, TOP2A, MCM5, SNRPD2, DYNLL1, HSPA4, SMARCA4, KRT17, PYGB, THUMPD1, ECD, NME1-NME2, AKAP1, PPIL2, IFT57, GNAS, TBL3, ZW10, CEP20, PAICS, TRIM25, RPLP0, AHCTF1, CEP97, CDC73, HSPD1, THOC1, MACROH2A1, CEP152, DDX5, RABL6, HNRNPD, CCT5, RGPD1, MAPRE1, MARCKS, TUBB4A, MB21D2, CPSF7, KLC1, RPL26, RBM33, SNRNP70, CDC42, PCMT1, CNOT1, HSPA5, GTF2E2, TBCE, RPS8, COPG2, CLNS1A, TUBA8, TUFM, ACLY, DNAJA3, BAG3, EIF2A, ZRANB2, RARS1, VRK1, NUFIP2, THRAP3, RDX, PSMD11, RACK1, ARHGAP36, SKA2, BPTF, RRP7A, TUBB4B, WAPL, PLIN3, SFXN3, CLN6, TMOD3, PAF1, TIMM44, PRPF19, CEBPZ, TTN, TTF2, MARK2, PARN, TPD52L2, WDHD1, SLC25A5, KIAA1217, PIP4K2C, GAPVD1, ACTA1, PPP1CA, TUBA1B, RGPD8, HSPA1B, TK1, PDIA6, TXNL1, RPRD2, YTHDF3, DCTN1, NELFE, TCOF1, BCAS2, TOMM22, GRIN2A, CHD6, SVIL, TRIM56, SPICE1, VAPA, MYBBP1A, CNOT2, CORO1C, IPO7, TEX9, VDAC3, PDAP1, YWHAZ, ZBTB33, ISOC2, TIMM50, GATAD2B, HNRNPU, PCNP, HDGF, SLC25A3, NUP93, CHMP2B, YY1AP1, PRDX3, TNRC6B, HDAC1, PPP2CA, RANBP3, DARS2, CBX2, MDC1, XPO1, CC2D1A, STK38, SEC23A, DHRS2, EFTUD2, DCP1A, MCRIP1, BAZ1B, RPS4X, HLCS, HSPA6, MYO1C, ZCCHC8, DDX41, IRAK1, SLC25A6, SKA1, CNOT7, WDR83, TRAK2, NDRG1, RPL7A, HNRNPUL2, CCDC22, DIDO1, ARF1, PCBP1, RFX5, TRAP1, RTF1, SLC1A5, PSMD2, HDLBP, N4BP1, CALD1, SNRPD3, MTHFD2, PSMC6, AATF, H2AC14, SH3KBP1, STAU1, KIF11, ATP5F1C, DCP1B, RPL35A, ETFA, EIF4B, IRS4, ARFGAP1, DDX21, CDC23, WDR70, ELP5, SAFB, TRIM28, PDLIM3, EXOSC10, SUPT5H, CFAP20, TASOR, ERCC6L, SMARCC1, H2AC11, MCM3, EIF3B, SART3, EBNA1BP2, CLTC, RAD50, FABP12, SLC25A11, SCARB1, RPS18, GABPA, DPYSL2, XIRP1, GAPDHS, DDX18, COPS6, XPOT, MACF1, UTP14A, CORO7, MOS, USP54, PRPF38A, TTLL5, RPL14, ADAR, ILF3, PRRC2C, PRMT5, MAVS, PCCB, CCNT1, PPP3CA, LRPPRC, CCNK, NEK9, DHX16, UQCRC1, LARP7, LIMA1, STMN1, SYNPO, DICER1, CIP2A, SFXN1, PCNT, FUBP3, TXLNA, CENPE, HAUS5, ZMYM2, RPS10-NUDT3, NOP2, KRT19, JUP, ABR, EXOSC7, TANK, SMG5, USP47, NSFL1C, PPP2R2A, NACA, MLLT1, PGRMC1, CDK5RAP2, RPL8, PDIA3, POP1, EEF1E1, KEAP1, CPSF3, WDR62, CCT3, FBF1, GTF2A2, SF3A2, KRT15, RBBP7, SIN3A, MRTO4, PGK1, RPL10, YJU2, NUP88, RFC1, YWHAQ, COPG1, CNOT3, CNOT11, ANXA2, LSM12, IFT81, RASAL3, ACOX3, APEX1, NSRP1, NRL, KNL1, RBM3, TUBGCP2, HSD17B12, CEP85, ATP5F1A, SLC7A5, ATXN2L, ESYT1, PLEC, KRT5, ANAPC4, ATP5F1B, RAB21, CEP128, EIF3F, MICALL1, EMD, CCDC112, EIF3G, AKR7L, CHERP, TUBB6, MCM2, FDPS, LARP1, WDR82, SYNCRIP, EPPK1, DSG2, CCDC66, RPL36, HSP90AA1, ACOT1, EIF3M, WDR5, USP5, MCM6, OAT, BRIX1, NUDC, POLD1, RAB14, TRIM4, FLNA, SHTN1, SHMT2, HAUS1, TSC1, GTPBP1, GOLGA5, LRTM3, EIF4E, H2AC18, MBTPS1, RPL7, DYNLL2, HEATR1, ZYX, ZMYM4, MED1, DERL1, KPNA3, RPS26, BMS1, PDLIM4, HMGA1, PPP6R1, IFT74, EIF3CL, STXBP4, RPL19, TP53BP2, VARS1, PAK2, STT3A, ARF5, PRRC2A, NCKAP5L, DDX55, USP48, TERF2, DBN1, RPP38, RAB35, UTP4, LSG1, SSX2IP, PTPN1, RC3H1, RALGAPA1, PPP1CB, PPWD1, H4C14, CIRBP, ALDH1A2, TCP1, UHRF1, HAUS6, PGAM1, TPGS1, PSMC2, UTP20, TUBA1A, PPIL4, PTGES3, NSDHL, DLGAP5, CSPP1, U2AF2, AP2A2, NOPCHAP1, SRFBP1, UBAP2, KHDRBS1, ZNF318, RASSF10, EEF1D, CEP192, RPL34, KRT2, G3BP1, EIF2S1, PBRM1, AP2M1, PRIM2, YTHDF2, KRT18, LUZP1, SBNO1, FXR2, CFDP1, UBE4B, NAT10, RPL18A, DNAJB1, SNRPG, PLK4, CHD4, NDUFA10, ABCF2, COPA, PDE3B, PABPC3, HSPB1, SMARCC2, CEP57L1, CACYBP, RPS16, HCLS1, PIWIL2, ACTA2, H3C7, PRMT7, RPL28, TRA2B, MTMR9, RAB1A, PCCA, MSH6, GLRX3, BSG, NR2C1, H1-0, ATIC, SCIN, KRT7, USP14, SNRPE, TJP2, RADX, KTN1, RHEB, MCCC2, NOLC1, H2BC3, HNRNPA1, AP3M1, ZKSCAN4, GCN1, DEK, IQGAP1, MAP7D3, ANK3, AHCY, RPL21, DDX50, HAUS4, HSPE1, SNX9, GTF2I, EIF3D, AARS1, ETF1, MT-CO2, HNRNPL, SERPINH1, ACTN4, PDHB, HCFC1, NUP153, RPL17, ZC3H4, RNF20, TPM4, GK, SLU7, AHNAK, CTTN, COIL, IQCB1, PA2G4, RGPD6, PFDN2, PALD1, RGPD4, DSP, SF1, HELZ, TOP2B, TUBB3, CLASP2, GATAD2A, DHX9, EMC3, NAA10, NIFK, KRT75, TAGLN2, SNRPF, MYH11, STAT1, EEF2, PNP, DCTN2, NOL6, RCC1, SPAG9, KRT13, SYAP1, DHX29, HAUS2, ZNF281, SSR4, NUCKS1, ATAD3A, PABPN1, LUC7L2, COMMD8, GANAB, CCAR2, SRSF2, ANXA7, RPS3A, RBBP4, EXOSC2, PYCR2, SSRP1, SEPTIN7, RPP30, IFIT5, BOD1L1, ZMAT2, ANXA1, WDR3, RBM6, G3BP2, RPS12, PFKP, MPDU1, EPS15, PC, CDK7, RPAP3, RANGAP1, FAM50A, EIF2S2, TLR5, NOP58, MEF2D, IQSEC2, SART1, ATG3, PRDX5, FAM32A, DLG5, UBA52, RPL9, PSME3, RAB5B, EGLN3, SLC16A1, SUPT16H, CCDC50, SNAP91, TSNAX, NUP214, STK4, MEX3B, RNPS1, SLX9, RPS6, FUS, SEPTIN6, KIF2A, XRCC6, CSTPP1, TBK1, SF3A1, NIN, TPM3, C2CD3, ADD3, HOOK1, SNX1, LDHA, SETD5, ANXA6, HP1BP3, UBE2L3, BRD4, VPS72, TP53, UNC45A, RP9, SKA3, LCP1, TRIP13, ARHGEF7, TBPL1, TRIM9, PIP4K2A, ACTG1, CCDC138, RPS27, IKZF3, HOOK3, DDX17, NLRP2, ADD1, BUB3, SDCCAG8, GIGYF1, ATRX, KRT77, G6PD, CHD1, RRBP1, RPN2, EZR, ARF6, KIF14, OGT, H2AZ1, OSBPL8, CRMP1, CDC27, PLS3, RGPD5, ATXN2, SMN2, LBR, TUBA4A, AIMP1, SUMO2, ANKHD1, FCRL1, RAB3GAP2, SFN, PGRMC2, ARFGAP2, GMPS, PPP1CC, TLE3, DUT, PRRC2B, PRPF8, DPYSL5, LYPLA2, NEDD1, MKI67, PFN1, HDGFL2, PCBP2, KIF5B, PTBP1, PLK1, CPNE8, PPIA, BAZ1A, PFN2, GTF2B, SUGP1, NPM3, PNN, RBM17, EPB41, PFDN6, CCT8, DRG1, WIPI2, LEMD3, MCM4, DDX42, TSN, C1QBP, SENP6, IGBP1, COX7A2, PIH1D1, RBMXL1, AP3D1, MNAT1, HAUS8, SCAF4, NOSIP, AP3B1, NUP155, CSNK1E, NACC1, CNN3, HADHA, ACTL8, ARPIN-AP3S2, PARP1, HNRNPAB, VCL, AP4B1, EIF2AK2, DPYSL3, ATG2B, RAI14, GSPT1, LRRC59, MBD3, ZNF512, UBE2I, SLC4A1AP, UBFD1, RBM10, MPHOSPH9, C11orf58, TARDBP, SEPTIN11, DIRAS2, IK, TPX2, EPB41L3, H2BC5, RANBP1, DEPDC1B, FXR1, SKP1, RBM14, TUBA3D, RC3H2, SNAP29, DPM1, NME7, RPL7L1, GAPDH, NSUN2, ALDH18A1, PTPN11, SF3A3, DBNL, HNRNPF, KRT16, TENM4, CCT2, PYCR1, SAP30BP, TNRC6A, ARFIP1, ARCN1, UBE2O, BCLAF1, ACTR1A, HDAC2, OFD1, MARK3, ACTN1, H2AC21, AGO2, STRAP, RCC2, PGAM5, SPTAN1, CHD8, ABCD3, DDX6, CIZ1, EEF1B2, TECR, PLXNB2, SPAG7, YWHAG, LRRC49, TUBA1C, TLN1, ELP4, CUL4A, ARID1B, H2AX, PPP1R12A, MYH10, MYSM1, SUB1, ELOA, COPB1, CDK11A, STIP1, ECH1, ZC3HAV1, DVL1, ACAT1, RPL23A, SMARCB1, SPART, SSB, CAND1, SLC2A1, ZBTB35, SUGT1, NOP56, PSMC1, H1-1, ARID1A, MAT2A, EPS15L1, RPS15, EIF5A, XRCC5, CSNK1A1, KRT6B, CORO1B, TACC2, SNRPB2, RCSD1, NPM1, AFDN, ELAVL1, WBP11, SRP72, JPT1, SH3GLB2, MYO6, MTREX, CPSF1, TMPO, MAGEA1, ZFYVE16, RPS11, KLC2, MFAP1, DHX15, H2AC8, SAFB2, CCP110, DKC1, LEO1, MEN1, EIF3L, IGF2BP2, DVL3, PIBF1, HSPA2, CDC5L, PCNA, NDUFA9, NOP16, IPO5, MAP1B, BOLA2, SRRM2, TNPO3, SPAG5, ACSL3, RSRC2, RPL13A, LPP, CAPZA2, GSTP1, UBB, TRMT1L, WDR36, CSE1L, MIB1, RPS17, TMEM165, SRSF1, KIF4A, TACC3, EEF1A2, HMGXB4, DCAF7, RAB10, DCTPP1, ACACB, RPS27L, PEX16, RCOR1, H2AC4, RAB18, TEX10, XPO5
